Paper: PMC4684296
Source: Rummagene, which extracts columns of genes from supplementary tables. Genes are given as human symbols even where the study used another organism, and not in the table's order.

Column: pone.0143546.s004.docx-0-Gene_Name
Caption: a potential glaucoma candidate gene. A list of interval genes can be found in **S1 Table**  Genes in the disease-associated interval for POAG.(DOCX)  Click here for additional data file
Genes (16): TTC23 MEF2A MCTP2 PGPEP1L ASB7 ARRDC4 IGF1R LINS1 CHD2 CERS3 ADAMTS17 LYSMD4 LRRC28 SYNM RGMA ALDH1A3

Column: pone.0143546.s005.docx-0-Gene
Caption: and control sets. A list of non-synonymous variants with consequent predictions is shown in **S2 Table**  Non-synonymous SNP variants in the POAG disease-associated interval.(DOCX)  Click here for additional data file
Genes (6): ARRDC4 SYNM LRRK1 LYSMD4 LINS1 ALDH1A3
